Paper: PMC2584000
Source: Rummagene, which extracts columns of genes from supplementary tables. Genes are given as human symbols even where the study used another organism, and not in the table's order.

Column: 1478-811X-6-7-S2.xls-Sheet1-Unnamed_2
Caption: their catalytic domain and to subsequently bind to the newly generated phosphoepitope via their SH**2**  Additional File 2Supplementary Table  Click here for file
Genes (45): ABRAXAS2, ACADVL, ACTB, ACTC1, ACTR1A, ACTRT2, AFAP1L2, ANKS1A, BABAM2, CPSF6, CRKL, CSN2, CTTN, DCAF11, DNAJA2, EEF1A1, EIF4A1, FGD5, GIT1, GMDS, HCK, HSPA1B, HSPA1L, HSPA6, HSPA8, HSPD1, KRT16, MAP1B, NUCLEOLIN, PCBP1, PCBP2, PKM, PRMT3, SH3BP2, SORD, TOM1L1, TUBA1A, TUBA1B, TUBA1C, TUBA8, TUBB, TUBB1, TUBB4B, VIM, ZNF512B
